Gene lists read by software from the paper's tables and supplementary files (Rummagene). Names were converted to human gene symbols, whatever the organism studied; row order is not kept.

Genes (5): C2, C5, C6, C4A, C3
Column: fmicb-09-02300.nxml--PP-Cath_clone
Caption: Table **2**  Expression cassette copy number and rCath expression levelC1C2C3C4C5C6

Paper: PMC6170612
